Gene lists read by software from the paper's tables and supplementary files (Rummagene). Names were converted to human gene symbols, whatever the organism studied; row order is not kept.

Genes (57): ACTB, ARHGEF1, B2M, BCL2, BCL6, BCL7A, BCR, BRAF, BTG1, BTG2, CARD11, CCND3, CD274, CD36, CD58, CD70, CD79B, CD83, CDC50A, CIITA, CPS1, CREBBP, EP300, EZH2, FOXO1, GNA13, H1-2, H1-4, H3C2, IRF8, KLHL6, KMT2D, KRAS, MEF2B, MKI67, MYC, MYD88, MYOM2, NLRC5, NOTCH1, P2RY8, PCLO, PIM1, PRDM1, RFXAP, RHOA, S1PR2, SETD2, SGK1, STAT3, TNFAIP3, TNFRSF14, TNFSF9, TP53, UNC5C, UNC5D, ZFP36L1
Column: 2020_255950_ISAEV_SUPPL_TABLE2.xlsx-Suppl_Table_2-Gene

Paper: PMC8094129
